Source: Rummagene, which extracts columns of genes from supplementary tables. Genes are given as human symbols even where the study used another organism, and not in the table's order.

Genes (681): ABCC8, ABHD4, ACAP2, ACTG2, ACTL8, ACTN3, ACVR2A, ACY1, ADA2, ADAMTS18, ADAMTS6, ADAMTSL5, ADCY8, ADGRB2, ADHFE1, ADIRF, ADISSP, ADRB1, AHRR, AIG1, AIM2, AKNA, AKR1B10, AKR1C3, AKR7A3, ALDH1A3, ALKAL1, ALOX12, ALOX5, ALOX5AP, ALX3, ALX4, AMDHD1, AMPD3, ANKRD34C, ANPEP, ANXA9, APOL6, ARHGAP22, ARHGAP33, ARHGEF10, ARID5A, ARIH1, ARL10, ARL14EP, ARMC2, ARSG, ASCL1, ASCL2, ATOH1, ATP13A4, ATP4A, BAIAP3, BAMBI, BARX2, BBS5, BCL2, BCO1, BHLHE22, BHLHE23, BIK, BIRC2, BMI1, BNC1, BNIP3, BOC, BPIFB6, BRF1, BRINP2, BSN, BST2, BTBD2, C11orf24, C11orf65, C1orf87, C3orf18, C6orf15, C8A, C8G, CA3, CABP1, CACNA1E, CACNG4, CALB1, CAPZB, CASKIN2, CAT, CATSPERG, CBLN4, CBX7, CCDC102B, CCDC117, CCDC185, CCDC198, CCDC88B, CCDC88C, CCL27, CCL7, CCNF, CCNI2, CD248, CD274, CDH1, CDH9, CDK14, CDX2, CEBPD, CELF6, CEMIP, CENPF, CENPH, CEP41, CFAP20, CFAP299, CFAP70, CHAF1B, CHCHD5, CHD9, CHMP4C, CHODL, CHRNA10, CHRNE, CHST11, CHST13, CHST3, CILP2, CIMIP1, CLOCK, CLPTM1L, CLSTN2, COL7A1, COL8A2, COL9A2, COLEC10, COPS7B, COX6A2, CRABP1, CRABP2, CRAMP1, CREB3L3, CRTAC1, CRTAM, CRTAP, CS, CSMD1, CSPG5, CST6, CTNND2, CTSF, CTSZ, CUEDC1, CX3CL1, CXADR, CYC1, CYP26B1, CYP2E1, CYP2J2, CYP2W1, CYP4F2, CYTL1, DAGLA, DAND5, DAW1, DCC, DCHS1, DCP2, DDAH2, DDX60L, DEFB127, DGKI, DGKZ, DHCR24, DHODH, DIRAS3, DLX3, DLX5, DMRT1, DMRT3, DNER, DOK6, DPEP2, DPY19L2, DRD5, DSEL, E2F2, E2F4, ECEL1, EDEM1, EHBP1L1, EHD3, EIF3M, ELMO3, ELOVL2, ELP6, EMX1, EPHA10, EPHB1, EPHX2, EPN3, ESRP2, ESYT3, EVA1C, EVC, EZH1, F5, FAM163A, FAM241B, FAM50B, FAM81A, FBXL16, FBXO6, FEM1C, FEV, FFAR1, FGF18, FGF19, FGF3, FIGLA, FIGN, FKBP14, FLRT2, FOXD3, FOXE3, FOXK2, FPR1, FYCO1, FZD9, GABRA4, GALNT14, GALR1, GAS1, GATA4, GBX2, GCC1, GDF2, GDF6, GDNF, GFOD1, GGT7, GHR, GJD2, GLI3, GLO1, GLP2R, GPR12, GPR142, GPR157, GPR15LG, GPR161, GPR25, GPR62, GREM1, GRIN3A, GRWD1, GSC2, GSX1, H2BC11, HAS3, HCRTR1, HDAC4, HEMK1, HHIP, HLA-DOB, HLX, HMG20B, HMX2, HOXA9, HOXB13, HOXB4, HOXB8, HOXC10, HOXC12, HOXD1, HOXD12, HOXD13, HOXD8, HOXD9, HPCAL4, HRC, HS6ST3, HTR1A, HTR1D, IFI35, IFRD1, IGSF9B, INA, INIP, INSM2, IPO8, IRS1, IRX4, IRX5, ISL1, ISL2, ITGA2B, ITGA5, IVL, JPH3, KANK2, KAT2B, KCNAB3, KCNK12, KCNK13, KCNS1, KCNV1, KCTD18, KHDRBS2, KIAA0513, KIF11, KL, KLF14, KLF2, KLHL35, KLHL40, KLK13, KMT2A, KPNA4, KRT20, KRT33B, KY, LAD1, LAG3, LAYN, LGI3, LGR5, LHB, LHCGR, LHX2, LHX8, LLPH, LMBR1, LMOD1, LOXL2, LRATD1, LRFN5, LRRC34, LSP1, LYPD5, LZTFL1, MAGEL2, MAMDC2, MANF, MAP2K3, MAP3K10, MAP3K5, MAPK4, MAPK8IP2, MARK4, MAST3, MATN3, MC2R, MCAM, MCEMP1, MEIS1, MGMT, MGP, MIB1, MKLN1, MKRN3, MKX, MLLT6, MMP17, MMP3, MN1, MPI, MPPED1, MRPL38, MRTFA, MRTO4, MSC, MSRB2, MT1A, MT1M, MYF6, MYL2, MYO10, MYOD1, MYOZ1, NAV3, NAXE, NCAN, NCKAP1L, NDST3, NDUFA3, NDUFS5, NEFH, NEU2, NEUROD1, NEUROD2, NEUROG1, NEUROG3, NFIX, NGFR, NHLRC1, NINL, NKX3-2, NKX6-1, NMNAT2, NOL4, NOL4L, NOS1, NPDC1, NPL, NPNT, NPR3, NPY1R, NR1H4, NR2E1, NRG1, NRIP3, NRXN3, NT5DC3, NTSR2, NUP42, OLIG2, ONECUT2, OR2B6, OR5V1, OSR1, OTP, OTUD7A, PARM1, PARP4, PATE1, PAWR, PAX1, PAX6, PCDHB14, PDCD1LG2, PDE4C, PDGFRA, PDK4, PDX1, PDZD9, PENK, PES1, PGBD5, PGLYRP2, PGR, PHACTR3, PHOX2A, PIPOX, PITX3, PIWIL1, PKNOX2, PLCB2, PLCE1, PLD6, PLEKHG5, PLK1, PLK2, PLPPR1, PMCH, PMP2, PNMT, POLG2, POP7, POU3F1, POU4F1, POU4F3, PPM1E, PPP1R12C, PPP1R14A, PPP1R16B, PPP1R35, PPP2R3A, PRDM12, PRKAA2, PRKG2, PRLHR, PRMT8, PRPF8, PRR18, PRR7, PRRC1, PRRT1, PSMC6, PTF1A, PTGDR, PTGDS, PTGER2, PTH2, PTPN6, PUM3, QNG1, RAB36, RANBP17, RAPGEF1, RASSF4, RAX, RBBP9, RBM4, RCOR1, REV3L, RGCC, RGS20, RHOD, RHOJ, RIF1, RIPPLY3, RND2, ROBO3, RORC, RPA2, RPS6KA1, RPS6KL1, RSAD2, RSPO2, RTP4, RUNX3, RWDD2B, RXFP3, RXRA, RXYLT1, RYR3, SBF1, SCAP, SCN11A, SCN7A, SCNN1G, SCUBE1, SDC2, SDCBP2, SEC14L2, SEL1L, SELP, SEMA6B, SENP5, SF3B2, SFRP1, SGPP2, SH3PXD2A, SIK1, SIX1, SIX2, SIX6, SLC10A2, SLC10A4, SLC19A3, SLC1A2, SLC22A13, SLC25A29, SLC25A33, SLC25A34, SLC27A3, SLC28A2, SLC30A8, SLC32A1, SLC34A2, SLC35D4, SLC36A2, SLC44A1, SLC6A1, SLC6A13, SLC6A3, SLC6A5, SLC7A11, SLC7A5, SLC9A2, SLC9A3, SLFN12, SLIT2, SLITRK1, SLITRK3, SMPD3, SNF8, SNTB1, SNX29, SNX4, SNX8, SNX9, SOAT1, SORCS2, SOSTDC1, SOX14, SOX17, SPATA18, SPATS1, SPMIP3, SPMIP5, SRD5A2, SSRP1, SST, SSTR2, ST3GAL4, ST8SIA2, STC1, STING1, STK32B, STMN2, STXBP5L, SULT1C4, SUPV3L1, SYCE2, TALDO1, TANGO2, TAS2R9, TBATA, TBC1D10C, TBC1D23, TBR1, TBX15, TCF15, TDRD7, TEAD1, TEKT3, TEKTL1, TENT5B, TFAP2E, TGM4, THBD, THSD4, TIMM17A, TLCD4, TLR6, TLR9, TMCO6, TMEM128, TMEM163, TMEM263, TMOD3, TNF, TNFRSF13C, TNFSF10, TNP1, TNS4, TOM1L1, TP53AIP1, TRAF1, TRIM15, TRIM40, TRIM47, TRIM59, TRIM62, TRIP10, TRMT9B, TSPEAR, TUBB2B, TYK2, UBA7, UBE2F, UBE2T, UBE4A, UCP1, UNC5C, UNC5D, UNKL, USB1, USE1, USP10, VGF, VPS18, WDR64, WFDC12, WNT3A, WNT4, WNT8B, XIRP1, YPEL1, ZBTB16, ZBTB18, ZBTB38, ZBTB5, ZC3H12D, ZFP37, ZFPM1, ZIC1, ZIK1, ZMYND19, ZNF154, ZNF177, ZNF287, ZNF385D, ZNF471, ZNF518B, ZNF549, ZNF551, ZNF649, ZNF70, ZNF783, ZPR1
Column: ACEL-19-e13229-s002.csv--UCSC_RefGene_Name
Caption: the majority of which (n = 1427) are specific to only one clock (Table **S2**)  Click here for additional data file

Paper: PMC7576259
